Gene lists read by software from the paper's tables and supplementary files (Rummagene). Names were converted to human gene symbols, whatever the organism studied; row order is not kept.

Genes (12): RPS13 RPS15 RPS16 RPS17 RPS18 RPS19 RPS20 RPS21 RPS23 RPS24 RPS25 RPS26
Column: mmc1.docx-0-Page_No
Caption: Multimedia component 1

Paper: PMC10239311
